Paper: PMC8346986
Gene lists read by software from the paper's tables and supplementary files (Rummagene). Names were converted to human gene symbols, whatever the organism studied; row order is not kept.

Column: ijms-22-08109.nxml--Gene
Caption: PSCA, CD36, and SPINK1, among others not previously associated with prostate cancer stem-like cells (**Table 1**)  Top genes enriched in prostate cancer stem-like cellsSymbolSCGB2A1SPINK1PSCACD36TMPRSS11EHMOX1IGF2
Genes (7): TMPRSS11E, HMOX1, SCGB2A1, CD36, PSCA, IGF2, SPINK1
